Source: Rummagene, which extracts columns of genes from supplementary tables. Genes are given as human symbols even where the study used another organism, and not in the table's order.

Genes (24): ADCY9, ADRB2, ALDH7A1, ALLC, ALOX5, AOC1, ARG1, ARG2, CMTR1, CRHR2, FBXL7, GLCCI1, HRH1, HRH2, HRH4, LTC4S, MAGI2, NR3C1, PSAP, SCG3, SLC22A15, SPATS2L, TBXT, THRB
Column: ijms-26-00103.nxml-Table_2-Gene

Paper: PMC11719589
